Gene lists read by software from the paper's tables and supplementary files (Rummagene). Names were converted to human gene symbols, whatever the organism studied; row order is not kept.

Genes (18): ACTB, BGN, CATSPER4, CATSPERQ, CENPF, CIBAR1, DCPS, EHBP1, FBN1, H2BC5, MIXL1, OBSL1, SPDYA, SYCP2, TEX36, TMEM163, TUBA3D, VSX2
Column: MEC-34-e70054-s002.xlsx-Table_S5-1-Unnamed_9

Genes (24): AGRN, BECN1, CD209, CFAP90, CIMIP2B, CIMIP2C, CKM, CKMT2, CLHC1, CSNK1E, EFNB2, EGF, ENDOD1, FBN3, GRID2IP, KCNA2, MYO1F, NELL2, NID1, NUAK1, PRRT4, RSKR, TEKT1, TEX26
Column: MEC-34-e70054-s002.xlsx-Table_S5-2-Unnamed_9

Genes (38): AIDA, ANAPC11, ARHGAP32, ATMIN, B4GALNT3, BARD1, BUB1B, CKS2, CORIN, CRIPT, CYP3A4, DIO3, DNAAF19, DYRK4, ELF1, FASN, FBXO47, KCNH4, KLHL20, KMT5A, LRRC73, MANF, NUF2, P4HA1, RACGAP1, RBBP8, RGN, SAMD15, SDHAF2, SEC16A, SIPA1L2, SLX1A, TADA1, TERT, TPX2, TRIM37, ZCCHC3, ZNF474
Column: MEC-34-e70054-s002.xlsx-Table_S5-3-Unnamed_10

Paper: PMC12573721
